Paper: PMC8784706
Gene lists read by software from the paper's tables and supplementary files (Rummagene). Names were converted to human gene symbols, whatever the organism studied; row order is not kept.

Column: mmc6.xlsx-S_Table_5A-Unnamed_1
Caption: in likelihood of receiving glucose-lowering medication during the study period (Figures 4C and 4D; **Table S5**)  Table S5. Associations between omics biomarkers and archetype scores, related to Figure 5A. antibody bead array proteomics. B. proteomics Myriad panel. C. proteomics OLINK panels. D. targeted metabolomics Biocrates panel. E. untargeted metabolomics Metabolon panel. F. whole blood RNA-seq trancriptomics
Genes (251): OR7C1, IFNG, TTC22, ADM, TMEM196, OAS3, ZSWIM5, SYNE4, EIF2AK3, MRPL32, BCAS1, CERKL, CARF, STX1A, ABCC8, CD14, IGFBP4, ASB9, PLA2G7, GAB1, MAP3K1, PGF, SEC24C, TXLNB, KCNH6, CCR8, KIAA0586, EFCAB5, DOC2A, JAZF1, NANP, CDC123, TMEM266, KCNQ1, MPO, ARAP1, SLC35F3, STXBP5, TNNT1, SLC7A14, CDKN2A, TINAG, CCR1, MAGEL2, GPR148, ARL15, KCNK3, BSN, SPTBN4, CXCR1, RMND5B, CPA1, GOLGA7B, SH3GL2, NR1H3, PVALB, PPP1R3B, ANK1, CXCR5, C21orf58, SRP72, APOBEC3D, IGFBP2, GP9, RNF213, FAM111B, SSTR3, STXBP6, FGA, IL1B, CADPS, ADD1, EFHC1, ZMAT1, CD36, FEN1, F3, NPTX2, SETD5, NRP2, THADA, DMXL2, ADAMTS9, CTNNAL1, MYO3A, LRWD1, KLHL22, KCNMB2, IDO2, TSPAN8, CEP192, CUZD1, NPPB, SCG3, PHC3, KCNK16, GHRL, COG6, APEH, TXNIP, LAMA5, ERO1B, CCL17, SORD, PNLIP, L3MBTL3, CABP7, TMEM132D, TCEANC2, NOTCH2, CCDC116, DUOXA2, TET2, HAL, GCKR, SEZ6L, IGFALS, NECAB2, DDB2, PDCD6IP, HEPH, CELSR3, TNFRSF8, KIRREL2, CPEB4, SLC35C1, PMS1, XIAP, SELE, CPE, IGF1, POLE, CAPN13, C2CD4A, GNAO1, FUZ, FTL, CNGA3, KLHL42, NRP1, SEZ6L2, NOAZFP, KCNJ6, PPP1R10, C8orf48, IHO1, WARS1, IFI35, FAM13A, PSTPIP2, KDR, ATP13A1, TMEM100, NEK2, RCCD1, IGFBP1, NID2, THBS2, SIX3, ADAMTS1, MMP9, RSPO3, EFCAB3, CCL16, SYTL4, CXCL6, PPARG, HS6ST3, JPH2, CDKN2B, NKX6-1, ZBTB25, SLC30A8, PPP4R2, CCR2, UNC13A, AMER3, LARP6, IL33, ACP3, GHSR, ODAD3, ERAP2, FLT1, IGFBP3, ANGPTL4, NOXRED1, FADS1, SFRP4, GCGR, TFF3, PNLIPRP1, NOL9, FYTTD1, MYH7B, HHEX, HNF1A, CD40LG, NLRP3, ZMAT3, TSKS, PDPK1, ODAD1, SLU7, DSCAML1, KCNB2, KLK4, SLC39A13, SUPV3L1, MUC13, PPIP5K1, VCAM1, MMP3, SPRED3, IRX2, CEP120, ARFGEF3, CDKAL1, IL6, EFS, HAS1, FAM135B, CCR5, CXXC4, IL5, THOC6, TUBE1, SRMS, LNPEP, F13B, TMEM205, SERPINB10, ANG, GPR119, BAIAP3, IRS1, LIN7A, VWDE, DNAJC17, ANKMY1, VEGFA, CEL, FST, SHC2, POLDIP3, SLC37A1, TP53INP1, CST3, FN3KRP, GLP1R, DDX49

Column: mmc6.xlsx-S_Table_5C-S_Table_5C_Associations_between_omics_biomarkers_and_archetype-scores_tested_by_linear_regression_proteomics_OLINK_panels
Genes (282): LGMN, ADGRG2, PTPN6, CD209, CTRC, PDGFRB, CLUL1, TNFRSF13B, GUSB, ALCAM, HTRA2, STIP1, MARCO, ENTPD5, STK4, BOC, CNTN1, PRSS8, MFGE8, ANGPTL7, ITGA5, OMD, NPPB, SPINT1, PI3, CTSL, SORT1, CEACAM8, GHRL, CXCL1, SIRPB1, TPP1, COLEC12, SOD2, SEMA3F, SUMF2, ADGRE2, ACE2, CCL24, LAIR1, REN, CD163, DECR1, TINAGL1, ARSA, CD1C, CHI3L1, FBP1, ACP6, MMP7, VSIG4, CHRDL2, TF, CCL3, TNFRSF11B, HAVCR1, LPL, TIMP4, EPHB4, ANXA4, GAL, HSPG2, MMP12, MYOC, PEAR1, SPON2, CGA, HDGF, CTSH, CCL16, TNFRSF14, DDC, TNFSF13B, ADM, CRIM1, CRKL, BAG6, SDC4, TGM2, IL6, P4HB, BCAM, PILRA, CLEC11A, COMT, XG, SSC4D, VSIG2, SERPINA12, GLRX, CRELD2, CCL15, LAMA4, TXNDC5, ROR1, CANT1, MCFD2, CXCL16, FCRL5, APLP1, CD177, DIABLO, RARRES2, NPDC1, USP8, PGF, LEP, SIGLEC7, MESD, NID2, ANGPTL1, CA13, SNAP23, RETN, MIF, PPIB, TMSB10, B4GAT1, FUCA1, HAO1, APEX1, KITLG, PPP1R2, QDPR, COL1A1, CRHBP, FAS, CD99L2, AMBP, AZU1, CCDC80, SEMA7A, FKBP4, CPB1, FCRL1, SPP1, SCGB3A1, NADK, THPO, KYAT1, PAPPA, FAM3C, CNTN4, ALDH1A1, IL36R, ITGB1, METRNL, CHIT1, NECTIN2, CD79B, SPINT2, CD109, ROBO1, CD84, AXL, ANGPTL4, CTSO, PGLYRP1, CCL17, VCAN, SLAMF7, MERTK, PAG1, PARK7, CDON, TYMP, LILRA5, DCN, MATN2, ENPP7, PAMR1, MSMB, MEP1B, PCSK9, REG4, INHBC, ESAM, THBS2, TFF2, GRN, MB, CLMP, SRC, SELP, DAG1, ENO2, PEBP1, SELE, SCARF1, CD93, CCL21, CA5A, ACAN, DAB2, IL18, SERPINB6, CTSZ, CDH2, FABP4, FSTL3, CDHR5, CD2AP, PRELP, CSTB, LRP11, SOST, RTN4R, SCGB3A2, BLVRB, FABP2, IKBKG, CA6, RELT, PRTN3, COCH, CA2, BST1, TNFRSF10A, LRIG1, DSC2, ANXA11, CD4, KLK6, PILRB, THOP1, TNFRSF10C, ITGB1BP2, WFIKKN2, FCER2, LTBR, TFF3, XCL1, DKK3, CLEC14A, NUDT5, PTPRF, IGFBPL1, SERPINB8, TSHB, SNAP29, SPINK5, CTSF, CPA1, GRAP2, PRSS27, NOMO1, TNFRSF11A, CTSD, RNASE3, IL16, PLA2G4A, CD69, AGRP, B4GALT1, APP, PTX3, EGFR, GP6, HAVCR2, CD164, TFPI, TEK, CD300LG, IDUA, GLO1, CDH5, IGF2R, CST6, MEPE, TYRO3, CLEC5A, CD58, SPINK1, CLSTN2, NPTXR, ARG1, IL13RA1, ANGPT2, PON3, ITGB2, MPO, VEGFD
